Paper: PMC9264093
Source: Rummagene, which extracts columns of genes from supplementary tables. Genes are given as human symbols even where the study used another organism, and not in the table's order.

Column: jtd-14-06-2000.nxml--Cytokine
Caption: higher in patients undergoing VATS than in patients undergoing robotic (P=0.001), as shown in **Table 5**  VATS vs. RATS serum cytokine levels 24 hours post-operativelyIL-2IL-4IL-6IL-8IL-10VEGFIFNGTNFAIL-1AIL-1BMCP-1EGF
Genes (10): CCL2 EGF IFNG IL10 IL1A IL2 IL4 IL6 TNF VEGFA
